Paper: PMC11941985
Source: Rummagene, which extracts columns of genes from supplementary tables. Genes are given as human symbols even where the study used another organism, and not in the table's order.

Column: ijms-26-02408.nxml-Table_10-Unnamed_1
Genes (7): TOP1, CTSG, TNXB, SHBG, EIF3C, ANXA5, MGA
